Source: Rummagene, which extracts columns of genes from supplementary tables. Genes are given as human symbols even where the study used another organism, and not in the table's order.

Genes (8): IL10, IL18, IL1B, IL2, IL6, NFATC1, NFATC2, NFATC3
Column: MI2017-1754741.nxml--Unnamed_0
Caption: changed little, and it was 1.03-fold higher than that before HAART (Figure 1 and **Table 3**)  Fold change expression and quantitative PCR results of NFAT and cytokines genesNFAT4NFAT2NFAT1IL-2IL-8IL-1βIL-6IL-10TNF-αIL-18IL-12

Paper: PMC5337872
